Paper: PMC9519901
Source: Rummagene, which extracts columns of genes from supplementary tables. Genes are given as human symbols even where the study used another organism, and not in the table's order.

Column: 41598_2022_20676_MOESM1_ESM.docx-1-Gene_symbol; 41598_2022_20676_MOESM1_ESM.docx-4-GeNorm
Caption: (Castilla La Mancha region), and El Pardo in the Community of Madrid (Supplementary Table **S1**)  Supplementary Information
Genes (8): ACTB, B2M, G6PD, GAPDH, GUSB, PGK1, RPLP0, SDHA

Column: 41598_2022_20676_MOESM1_ESM.docx-4-NormFinder; 41598_2022_20676_MOESM1_ESM.docx-4-BestKeeper; 41598_2022_20676_MOESM1_ESM.docx-4-ΔCt_Method; 41598_2022_20676_MOESM1_ESM.docx-4-RefFinder
Caption: (Castilla La Mancha region), and El Pardo in the Community of Madrid (Supplementary Table **S1**)  Supplementary Information
Genes (7): ACTB, B2M, G6PD, GAPDH, GUSB, PGK1, RPLP0
